Source: Rummagene, which extracts columns of genes from supplementary tables. Genes are given as human symbols even where the study used another organism, and not in the table's order.

Genes (6): DRD2 DRD1 OPRM1 PPIA OPRK1 PGK1
Column: v1.xml-Table_2-Gene

Paper: PMC8863637
